Source: Rummagene, which extracts columns of genes from supplementary tables. Genes are given as human symbols even where the study used another organism, and not in the table's order.

Genes (41): CTSD, PIGR, AGRN, S100A4, SERPINA5, RPS27A, CHGA, PLD3, TUBB3, HP, C4A, GSS, MGP, LHPP, PPIA, A2M, METTL3, P4HB, COXFA4, PROC, CLU, KRT10, CPQ, COMP, IGLL1, CNP, NEFL, MAG, KRT1, CLSTN3, SLC7A4, SPP1, EPDR1, KRT5, SDF4, SYNCRIP, VAT1L, KCTD12, TTR, CSN1S1, PRNP
Column: TVEQ_44_2424837.nxml-Table_1-Gene_name

Genes (29): SYNCRIP, CFI, DCN, CDH13, UBC, RNASE4, PRNP, PLA1A, PCSK1N, AEBP1, NRXN2, ACTG1, MFAP4, APOE, C8A, COL12A1, PRDX2, FGFR1, NID2, PGAM1, PROS1, RELN, ITIH2, APLP1, DLST, KRT6A, MDH1, NBL1, F10
Column: TVEQ_A_2424837_SM9732.docx-0-n-1_protein_analysis_2

Genes (129): SLC1A1, SERPINI2, GGH, SNAP23, NPTN, SLC5A5, ATP2B2, ZNF575, CFAP43, PTK7, COG8, IGFBP2, IDS, ST14, CCT2, SKA1, H2BC21, SLC13A4, PSMA7, ABCA13, DSG1, CAPZA1, KRTAP3-2, KIF14, RAB11B, GLDN, GLA, KRT16, RPL8, MYBPC3, ANK1, PRPS1, ANGPTL7, LECT2, CRISP3, MB, KBTBD6, ATP1A1, SLC8A1, USP10, GLUD1, TUBB, HERC2, CXCL16, PRELP, MASP2, PYGM, PGAM2, B4GALNT2, DDAH2, KRT15, PTPN1, TRPV4, PCDHB10, ROBO1, PFN1, SAA1, PPIA, KRT13, SRGN, GNB4, SFN, PIGR, ANXA4, S100B, PLXNA3, PYGL, ANXA11, TGFB2, TMEM183A, ISLR, RDX, GNAI2, SRP72, CDH1, VPS13D, FLOT2, ACAD11, DSG4, STOM, AHCY, TMEM214, S100A4, PARVA, RAB14, ALDOB, PLEKHG5, PPP1R16A, PLOD1, CASP14, RPS28, NPHP3, RAN, GGT5, PIK3IP1, NEFM, SLC3A2, SBSN, CSN2, LRRC63, MMP25, CCDC190, SLC23A1, BLTP2, NECTIN2, ANXA7, MYT1L, PDGFRB, PAEP, KRT9, TM4SF1, FABP5, COL6A3, BNIP2, SEMA4F, ICAM1, POGZ, GFM2, AXL, MEGF10, MYOF, DDT, TEN1, GSR, ERBIN, ARAP2, ALDH1A2, FLOT1, FXYD1
Column: TVEQ_A_2424837_SM9732.docx-1-Common_and_uncommon_protein_analysis_2

Genes (42): TCAIM, PRDX3, HP, CLSTN1, C4A, RBP4, CTSB, PTPRZ1, APOH, ANXA1, C1QA, CD109, CCT7, PROC, SLC7A4, DKK3, ATP5MF, SYNCRIP, KNG1, FMOD, PTGES2, ALDH2, C3, CREG1, LSAMP, OLFML3, KRT1, HRG, B2M, TTR, APP, PIGR, ATP6V1B2, NBL1, CYC1, UQCRC2, SERPIND1, GOT2, F2, PMP2, AKR1B1, SERPINA5
Column: TVEQ_A_2424837_SM9732.docx-4-Gene_name

Genes (74): CHAD, HNRNPK, IMMT, HSPA9, PRDX5, FBLN5, IDH3A, HDHD2, DLST, ITIH2, TAGLN2, YWHAE, C5, ACO1, CLTC, HNRNPA2B1, PTBP1, S100A4, BCAP31, PECR, AEBP1, NRCAM, ATP6V1E1, FAM3C, BCAT1, NEO1, ECI1, ACTR1A, PDIA6, GSTM3, XPNPEP1, PLXNB2, EPHX1, NSF, CST3, SLC4A1, USP14, ZNF366, PAM, PI16, MT-ND5, NTNG1, HSPD1, WARS1, HAPLN1, EPDR1, DAG1, PSAT1, ABHD14B, ETFA, GPM6A, AHSG, CYP4B1, MYH9, PGAM1, LGALS3BP, ALDH1A1, SUCLG2, TLN1, SPARC, TUBB, IGFBP7, C4BPA, NPEPPS, MAN2B1, QPCT, ALDH1A2, CD14, B4GAT1, NID1, SLC25A11, NID2, PGM1, CRYL1
Column: TVEQ_A_2424837_SM9732.docx-5-SERPINA6

Genes (40): PRDX3, PGLYRP2, IGLL1, CLU, SDF4, PTPRZ1, KCTD12, ATP5MF, ITIH2, MMP2, SPTBN1, C3, COMP, FBLN5, DLST, EPHX1, SOD3, ACO1, LHPP, SLC4A1, SPTBN4, VAT1L, TUBB, ENPP5, ITIH1, SCG3, CNP, ATP5F1A, PRNP, HNRNPA1, CTSD, BCAT1, NBL1, SERPIND1, WFIKKN2, DHCR7, CSN1S1, F2, RPS27A, CADM4
Column: TVEQ_A_2424837_SM9732.docx-6-Gene_name

Genes (51): ACTR1A, IGSF8, AIFM1, BKGD, SLC25A11, DNER, NTNG1, ALDH9A1, MGP, UQCRC2, PTGR1, CTSB, ATP6V1E1, HSD17B4, QDPR, B4GALT1, COL6A3, CD109, KRT34, PGRMC2, PRDX5, RPLP0, PRDX2, ALDH1A1, ALDH2, ACHE, USP5, SIRPA, PPP2R1A, GLUD1, NME1, GDI2, THY1, HDHD2, SCN2A, PI16, PRKACA, ADAM22, MAG, GSTM3, C8B, VIM, CLTC, AEBP1, LUM, S100B, SEZ6L, H2BC18, FMOD, HRG, PPID
Column: TVEQ_A_2424837_SM9732.docx-7-KRT77

Paper: PMC11552261
